Source: Rummagene, which extracts columns of genes from supplementary tables. Genes are given as human symbols even where the study used another organism, and not in the table's order.

Genes (1455): AAGAB AAR2 AATF ABCA10 ABCA6 ABCA8 ABCD4 ABCF1 ABRAXAS2 ABT1 ACAD11 ACAP1 ACAP3 ACBD4 ACD ACOT2 ACOX1 ACP2 ACP6 ACSL3 ACSS3 ACTR2 ADAMTS10 ADAMTSL2 ADM ADO ADORA2A ADSL AEBP1 AFG2A AFG3L2 AGAP3 AGAP6 AGGF1 AGPS AHCYL1 AIFM1 AIFM2 AIMP1 AKAP1 AKAP17A AKAP8L AKIRIN1 ALAS1 ALDH1A1 ALDH6A1 ALG1 ALG11 ALG3 AMT AMY2B ANAPC13 ANGPTL6 ANKDD1A ANKRD13D ANKRD16 ANKRD36 ANKRD36B ANKRD37 ANKS3 ANKUB1 ANKZF1 ANXA2R AP3B1 AP3M1 AP5B1 AP5M1 APEH APEX1 APEX2 API5 APOBEC3D APOD APOL3 AQR ARAP2 ARAP3 ARCN1 ARF3 ARFGAP1 ARHGAP15 ARHGAP21 ARHGAP22 ARHGAP33 ARHGAP35 ARHGEF7 ARPC4-TTLL3 ARPIN-AP3S2 ARRDC2 ASB8 ASF1A ASH2L ASPN ASTE1 ATF3 ATG12 ATG16L2 ATG3 ATG4B ATG7 ATM ATMIN ATP10D ATP2A2 ATP2C1 ATP5F1A ATP5F1B ATP5F1C ATP5PB ATP5PF ATP6V0E1 ATP6V1D ATP9A ATPAF1 ATXN1L ATXN2L ATXN3 ATXN7 ATXN7L3B AZIN2 B2M BABAM2 BAG5 BBC3 BCDIN3D BCO2 BECN1 BEND3 BEX5 BGN BHLHE22 BHLHE40 BHLHE41 BLOC1S3 BLTP2 BOC BRCC3 BST2 BTG1 BTN2A2 BTN3A1 BYSL BZW2 C12orf43 C12orf57 C14orf119 C16orf89 C17orf67 C18orf21 C1GALT1C1 C1QTNF12 C1QTNF5 C1S C1orf35 C2 C20orf203 C22orf23 C2CD4B C5orf22 C6orf47 C6orf62 C6orf89 C7 C7orf25 CACNB1 CANT1 CAPN12 CAPRIN2 CARD11 CBLL1 CBLN3 CCDC102A CCDC146 CCDC154 CCDC30 CCDC43 CCDC71 CCL5 CCN1 CCN6 CCNE1 CCNJ CCNL1 CCNL2 CCNY CCS CCT2 CCT5 CD247 CD40 CD69 CD7 CDC123 CDC23 CDC37 CDC42EP5 CDH13 CDHR3 CDK11A CDK17 CDK5RAP3 CDK9 CDKN1B CDKN2A CEBPZ CELSR3 CENATAC CENPN CENPT CEP112 CEP131 CEP152 CEP290 CEP44 CEP57 CEP57L1 CEP95 CFAP44 CFAP45 CFAP70 CFAP91 CHAMP1 CHCHD1 CHCHD7 CHD4 CHD8 CHIC1 CHORDC1 CHP1 CHRD CHTF8 CHUK CHURC1 CIAO1 CIAPIN1 CIMIP2A CLASRP CLCN3 CLDN15 CLDN5 CLEC1A CLEC2B CLEC2D CLEC4A CLIC2 CLK1 CLP1 CLPTM1 CLPTM1L CLPX CLTC CMTM3 CNIH3 CNIH4 CNOT1 CNOT11 CNOT3 CNPPD1 COA1 COA7 COIL COL13A1 COL16A1 COL21A1 COLEC11 COLGALT2 COMMD5 COP1 COPB1 COPB2 COPG1 COPG2 COPS3 COPS4 COX10 COX20 COX5A COXFA4L2 CP CPLX1 CPSF2 CPSF3 CPT2 CRABP2 CREBRF CRIP1 CRMP1 CRNKL1 CROCC CSE1L CSNK1E CSNK2A1 CSNK2A3 CSTF1 CSTF2T CTDSPL2 CTNNB1 CTR9 CUL2 CUL3 CXCL12 CXCL14 CXCL9 CXCR4 CYB561D1 CYCS CYGB CYP21A2 CYS1 CYTIP D2HGDH DAG1 DARS2 DBP DBR1 DCAF11 DCAF7 DCLRE1A DCN DCTN5 DCUN1D5 DDAH2 DDB1 DDB2 DDIT3 DDX1 DDX28 DDX52 DENND4B DEPP1 DGKE DHDDS DHRS7B DHTKD1 DHX32 DHX33 DHX8 DIP2A DIRAS3 DLAT DLD DLL1 DLL4 DMTF1 DNAAF2 DNAJC14 DNAJC30 DOCK6 DOLK DPH2 DPH3 DPH7 DPT DRD4 DRG1 DSCAML1 DSG2 DSTYK DUSP1 DUSP2 DXO DYNLT2 DZIP1 E2F5 E2F6 EBNA1BP2 ECHDC2 ECM1 EDA2R EDC3 EEF2KMT EFEMP2 EFS EGFL8 EHD4 EID2 EIF1AD EIF2A EIF2S1 EIF4E2 EIF4H EIF5 ELAC1 ELMO1 ELOA ELP3 EMC1 EMC3 EMC6 EMP3 ENC1 ENGASE ENO2 EPB41L4B EPHA3 EPM2AIP1 EPOR EPRS1 ERAL1 ERAP2 ERC1 ERLIN2 EVC2 EXD3 EXO5 EXOC8 EXOSC10 EXOSC4 EYA4 EZH1 F2R FABP3 FADD FAF2 FAHD1 FAM111A FAM168B FAM193B FAM229A FAM32A FAM50A FANCL FARSA FAS FASTKD2 FASTKD3 FASTKD5 FBLN5 FBLN7 FBXL18 FBXO17 FBXO24 FBXO38 FBXO44 FBXO45 FBXW7 FCF1 FCHSD1 FECH FEM1A FEN1 FES FGF14 FGF17 FGFR1OP2 FH FITM2 FKBP8 FKBPL FLT3LG FLYWCH1 FMNL1 FMNL2 FMO2 FMO3 FTSJ3 FXYD2 FYN FZD5 G3BP2 GABBR1 GAK GART GAS6 GATAD1 GATAD2B GATB GBP1 GBP4 GBP5 GCC1 GCDH GCOM1 GDE1 GDF15 GDI1 GDI2 GDPD3 GEM GEMIN6 GEMIN7 GET3 GFM1 GGT7 GHITM GIMAP5 GLRX3 GLT8D2 GLYR1 GMPR2 GNE GNLY GNPNAT1 GNRH1 GOLGA8N GOSR1 GPATCH3 GPATCH4 GPHN GPN1 GPN2 GPSM1 GRAMD2B GRIN3B GRSF1 GRWD1 GSDMD GSK3B GSPT1 GSPT2 GSR GSTM2 GTF2E1 GTF3C4 GTF3C6 GUK1 H1-0 H2AC18 H2AC19 H2BC18 H2BC21 H2BC5 HACD2 HACE1 HADH HADHB HARBI1 HAT1 HAUS7 HBA1 HBA2 HBB HCCS HDAC2 HDAC7 HENMT1 HFE HGF HIF1AN HK1 HLA-B HLA-C HLA-DMA HLA-DPB1 HLA-F HLX HMBOX1 HMGCR HMGN4 HMOX2 HNRNPA3 HNRNPH1 HNRNPUL2 HOMEZ HPS6 HSD17B7 HSF4 HSPA4 HSPA6 HTRA1 HYI HYLS1 IARS2 ICMT IDI2 IDUA IER5L IFI27L2 IFI44 IFITM1 IFT70A IGF2 IGIP IKBKB IL10RA IL15 IL17D ILF2 IMMT INKA2 INPP5D INPP5E INS-IGF2 INTS5 INVS IPO4 IRF2BP2 IRF3 ISG20 ISLR ITGA10 ITGBL1 ITK ITM2A JAGN1 JAK1 JDP2 JMJD4 JMJD7-PLA2G4B JPT2 JUN JUND KAT2A KATNBL1 KAZN KBTBD4 KBTBD6 KCNRG KCTD2 KCTD20 KDM3B KHDC4 KIAA1328 KIAA1755 KIAA2013 KIF1C KIF7 KIFBP KLC1 KLF2 KLF6 KLHDC1 KLHDC10 KLHL11 KLHL18 KLHL27 KLRD1 KMT5C KNSTRN KPNA2 KPNA4 KPNA5 KRABD5 KTI12 L3MBTL4 LAG3 LANCL2 LARP1 LBHD1 LCAT LCLAT1 LCMT2 LEMD2 LENG8 LIME1 LLPH LMNB1 LMO3 LOC730098 LRRC37A3 LRRC37B LRRC47 LRRC70 LRRC75B LRRC8D LRRK2 LRRN4CL LSMEM1 LSP1 LTBP2 LTBP3 LTBP4 LUC7L LUC7L3 LUM LUZP1 LY6G5B LYSET MACIR MACROH2A2 MAD2L1BP MAFK MAIP1 MAK16 MAN2C1 MANSC1 MAP10 MAP3K7CL MAP4K5 MAPK1 MAPK8IP3 MARS2 MAX MCAT MCM3 MCTS1 MDH1 MDH2 MDK ME2 MEAK7 MED1 MED18 MED19 MED20 MEF2B MEGF6 MEI1 METAP2 METTL13 METTL17 METTL2A METTL2B MFAP1 MFAP2 MFAP3 MFAP4 MFRP MGP MIA3 MIB2 MICA MICALL2 MICU3 MIEF1 MIPEP MITD1 MLEC MLYCD MMAA MMADHC MMGT1 MMP2 MMP23B MMRN2 MMUT MNS1 MOB4 MOCS3 MON1B MORC4 MOV10 MPHOSPH10 MPZL2 MRC2 MRM2 MRM3 MRPL13 MRPL15 MRPL3 MRPL35 MRPL36 MRPL44 MRPL45 MRPL46 MRPS10 MRPS11 MRPS12 MRPS16 MRPS17 MRPS18B MRPS18C MRPS2 MRPS22 MRPS23 MRPS33 MRPS35 MS4A14 MS4A7 MSANTD4 MSMP MSRB1 MTCH2 MTF1 MTF2 MTIF2 MTNAP1 MTOR MTRES1 MTRR MUC20 MUL1 MX2 MXD1 MXRA8 MYBL1 MYCT1 MYO15A MYO15B MYO9B MYORG N4BP2L1 NAA20 NAALAD2 NACA NACC1 NANP NAPB NARS1 NAT9 NCKAP1 NCKIPSD NCOA4 NCSTN NDC1 NDUFAB1 NDUFAF1 NDUFB5 NDUFB6 NDUFC2 NDUFS1 NEFH NEGR1 NEIL1 NENF NFKBID NFU1 NHLRC1 NIF3L1 NIP7 NIPA2 NKAPL NKTR NLN NLRC5 NLRX1 NME3 NME6 NMNAT1 NOA1 NOL11 NOMO1 NOMO3 NOP14 NOP9 NOPCHAP1 NOX4 NPDC1 NPHP3 NPIPB11 NPIPB13 NPIPB3 NPIPB6 NPIPB9 NPRL2 NR1D1 NR4A1 NR4A2 NRBF2 NRIP1 NSF NSUN4 NSUN6 NTM NUDT17 NUDT19 NUP37 NUP62 NUP88 NUP93 ODC1 ODF2L OGDH OGFR OPA3 ORMDL2 OSBP OSBPL11 OSBPL7 OSGEP OVGP1 OXER1 P2RX7 P3H1 P3H3 PABPN1 PAGR1 PAICS PAIP2 PAK1IP1 PAN2 PARP1 PARP10 PARP12 PARP14 PARP2 PARS2 PATL2 PAXBP1 PAXX PBDC1 PCDH9 PCDHA1 PCDHA10 PCDHA11 PCDHA12 PCDHA13 PCDHA2 PCDHA3 PCDHA4 PCDHA5 PCDHA6 PCDHA7 PCDHA8 PCDHA9 PCDHAC1 PCDHAC2 PCDHB10 PCDHB14 PCDHB16 PCDHB2 PCDHB4 PCDHB7 PCDHB9 PCNX2 PCOLCE PDCD1LG2 PDCD2 PDCD6 PDE12 PDE1A PDE1C PDGFRL PDHB PDHX PDZD7 PER1 PEX11A PEX11B PFDN5 PGAM1 PGAM4 PGBD4 PGRMC2 PHAX PHB1 PHC1 PHF1 PHF11 PHF23 PHLDA3 PI16 PIDD1 PIGM PIGS PIK3IP1 PIK3R4 PIP4K2C PJVK PLA2G4B PLAA PLAC9 PLAGL2 PLCG1 PLEKHA1 PLEKHA8 PLEKHB2 PLGLB1 PLGLB2 PLK2 PLPP6 PLRG1 PLSCR4 PLXDC1 PLXNA3 PML PNISR PNN PNO1 PODN POFUT2 POLE3 POLM POLR1A POLR1B POLR1F POLR2D POLR3B POMT1 POP1 POP4 POU2F1 POU6F1 PPCS PPIL1 PPM1G PPOX PPP1CA PPP1R3D PPP1R8 PPP3CC PPP6C PRDM4 PRDM5 PREP PREX2 PRKAG1 PRKAR2A PRKD2 PRMT5 PRMT6 PRORP PRPF19 PRPF39 PRPF6 PRRX1 PRSS53 PSEN1 PSKH1 PSMA1 PSMA2 PSMA4 PSMA5 PSMB2 PSMB5 PSMB6 PSMB9 PSMC2 PSMD1 PSMD12 PSMD14 PSMD7 PSMD8 PSME3 PTCHD4 PTGFR PTN PTRH2 PUF60 PYHIN1 QNG1 QRSL1 QTGAL QTRT1 RAB24 RAB3IL1 RAB7A RABL3 RADX RALGAPB RAMAC RAN RANBP6 RAPGEF3 RAPGEF5 RARRES2 RASA2 RASAL3 RASGRF2 RASGRP1 RASSF1 RBBP4 RBM12 RBM15B RBM33 RBM5 RBM6 RBPJ REC8 REST RETREG2 RETSAT RFT1 RFX3 RGP1 RGS1 RGS11 RHBDF1 RHPN1 RIC8A RICTOR RIMKLB RIOK2 RIOX1 RIPK1 RLF RNF112 RNF121 RNF123 RNF139 RNF166 RNF20 RNF26 RNF6 RNLS RNPC3 ROBO3 RPA1 RPL10 RPL13 RPL18 RPL21 RPL34 RPL35 RPL35A RPL7L1 RPP25L RPS11 RPS15 RPS19 RPS6 RPUSD2 RRAGA RRM1 RRP15 RRS1 RTCB RTL10 RTL6 RTN3 RUNDC1 RUVBL1 SACM1L SAFB2 SAP25 SAXO4 SCAMP3 SCARF2 SCN2A SCO1 SDAD1 SDCCAG8 SDR39U1 SEC23B SENP3 SEPHS2 SERHL2 SETBP1 SETD5 SF3B4 SFI1 SFRP2 SFSWAP SFT2D3 SH2D2A SHFL SHISA3 SHOC2 SIN3B SLC12A4 SLC15A3 SLC25A20 SLC25A23 SLC25A29 SLC25A44 SLC26A6 SLC27A4 SLC2A3 SLC30A6 SLC31A1 SLC35A2 SLC35A4 SLC35C1 SLC35E1 SLC38A6 SLC39A9 SLC4A1AP SLC61A1 SLC6A1 SLCO4A1 SLFN11 SMARCA5 SMC3 SMCR8 SMG8 SMG9 SMPD3 SMPD4 SMU1 SNAP29 SND1 SNIP1 SNRNP70 SNRPA1 SNRPB2 SNX2 SNX4 SOCS6 SOCS7 SOX17 SP100 SP140 SP140L SPATA18 SPATA2 SPATA21 SPATA7 SPEF2 SPG7 SPRING1 SPRTN SPRY1 SPTY2D1 SRGAP2 SRGAP2B SRGAP2C SRP72 SRPRB SRR SRRD SRRM1 SRSF1 SRSF5 SSBP4 SSPN STARD10 STARD3 STARD7 STC1 STEAP2 STEEP1 STOML2 STRADA STRAP STRBP STX16 STX4 SUGP2 SUMO2 SUPT16H SYNCRIP TACO1 TAF1D TAMALIN TAS2R20 TATDN1 TATDN3 TAX1BP1 TBCC TBX19 TCF4 TCIM TCIRG1 TCP10L TENM1 TENT4A TES TEX261 TFAM TFB2M TFCP2 TFIP11 TGFB1 TGFBRAP1 THAP11 THBS3 THOC1 THUMPD2 THUMPD3 TIAL1 TIGD6 TIMCC TIMM17A TIMM23 TIPRL TIRAP TM2D2 TM9SF1 TM9SF2 TMC8 TMCO1 TMEM102 TMEM116 TMEM127 TMEM164 TMEM176A TMEM177 TMEM184C TMEM185B TMEM186 TMEM192 TMEM200B TMEM209 TMEM243 TMEM53 TMEM63A TMX2 TNFAIP3 TNFRSF10B TNFRSF14 TNPO3 TNXB TOE1 TOMM70 TOP3B TOR1A TOR1B TP53RK TPMT TRAF1 TRAF5 TRAPPC2 TRAPPC4 TREX2 TRIM22 TRIM4 TRIM73 TRIP12 TRMT10C TRMT5 TRMT6 TRO TRUB2 TSFM TSHZ2 TSHZ3 TSN TSNAXIP1 TSPYL1 TSPYL5 TSR1 TST TTC1 TTC14 TTI1 TTI2 TTLL12 TTLL3 TUBA1C TUBB1 TUBB4B TUBE1 TUFM TULP3 TVP23C TVP23C-CDRT4 TWNK TXNDC9 TYK2 TYW2 UBA7 UBAP1L UBC UBE2B UBE2L3 UBE3C UBLCP1 UBQLN2 UCKL1 UMPS UNC119B UQCC4 UQCRFS1 URB2 USP10 USP19 USP36 USP38 USP5 USP9X UTP11 UTP14A UTP14C UTP15 UTP23 UTP25 UTP3 VAC14 VANGL1 VAPB VCAM1 VCP VCPIP1 VEGFC VGLL4 VIRMA VKORC1L1 VMA12 VPS18 VPS25 VPS26C VPS33A VPS35 VPS4B VTA1 VWCE WAPL WASHC5 WDPCP WDR12 WDR3 WDR46 WDR82 WNT11 WSB1 WSB2 XRCC3 XRCC5 XRCC6 XRN2 YIPF5 YKT6 YPEL3 YTHDF2 YTHDF3 YWHAB YWHAG ZAP70 ZBED1 ZBTB24 ZBTB3 ZBTB39 ZBTB42 ZBTB6 ZBTB9 ZC3H13 ZC3H4 ZC3H6 ZC3HC1 ZCCHC3 ZDHHC5 ZFP3 ZFP36L1 ZGLP1 ZIK1 ZMAT2 ZMAT3 ZMYND10 ZNF134 ZNF160 ZNF200 ZNF213 ZNF224 ZNF239 ZNF251 ZNF266 ZNF268 ZNF276 ZNF281 ZNF408 ZNF41 ZNF445 ZNF483 ZNF490 ZNF511 ZNF518B ZNF519 ZNF540 ZNF549 ZNF551 ZNF571 ZNF587B ZNF621 ZNF622 ZNF629 ZNF669 ZNF676 ZNF680 ZNF689 ZNF692 ZNF696 ZNF697 ZNF747 ZNF76 ZNF778 ZNF789 ZNF83 ZNF830 ZNF841 ZNF91 ZNHIT2 ZRSR2 ZSCAN29 ZSWIM1 ZW10
Column: pone.0237006.s003.xlsx-GTExAge_genes-gene
Caption: tissues (gender and race adjusted) were identified at FDR < 0.05, as listed in **S3 Table**  List of GTExAge genes and pathway analysis results.(XLSX)  Click here for additional data file

Paper: PMC7402472
